Paper: PMC9740359
Gene lists read by software from the paper's tables and supplementary files (Rummagene). Names were converted to human gene symbols, whatever the organism studied; row order is not kept.

Column: aging-14-204385-s003.xlsx-Supplementary_Table_2-Supplementary_Table_2_Differentially_expressed_FRGs_in_the_TCGA_dataset
Caption: expressed (29 FRG genes upregulated and 51 FRG genes downregulated) (Figure 1A, 1B and **Supplementary Table 2**)
Genes (79): SLC2A6, CXCL2, ARRDC3, SQSTM1, SLC2A8, VDAC2, ALOX12, CAV1, RELA, TXNIP, GCH1, PSAT1, ZEB1, SNX4, GPT2, ANO6, ANGPTL7, JUN, SETD1B, JDP2, CDKN1A, SLC3A2, ALOX15B, HSPA5, STMN1, NFS1, TRIB3, TNFAIP3, CISD1, LPIN1, UBC, SLC2A3, DUSP1, AURKA, CHAC1, CAPG, STAT3, PCK2, WIPI2, CISD2, IL33, BID, FANCD2, SLC38A1, PRKAA2, VLDLR, RIPK1, ELAVL1, ZFP36, STEAP3, GABARAPL1, LONP1, TSC22D3, NCOA4, IL6, ACO1, OTUB1, PHKG2, HELLS, OXSR1, MAPK9, MAFG, PTGS2, ISCU, ATF4, PLIN4, DNAJB6, HIC1, SIRT1, RRM2, NRAS, ATF3, CDO1, ATG16L1, CDKN2A, NFE2L2, MAPK14, SLC2A12, YWHAE
